Gene lists read by software from the paper's tables and supplementary files (Rummagene). Names were converted to human gene symbols, whatever the organism studied; row order is not kept.

Genes (10): F7, F3, F11, F8, F5, F10, F2, F12, F9, ATP5PF
Column: ijn-11-1475.nxml--Formulation
Caption: SUVs in PBS at a pH of 6.4 followed by further treatment with Triton-X-100 (**Table 3**)  Calculation for % EE of Tramadol HCl in different formulationsF1F2F3F4F5F6F7F8F9F10F11F12

Paper: PMC4833371
